Paper: PMC6132077
Gene lists read by software from the paper's tables and supplementary files (Rummagene). Names were converted to human gene symbols, whatever the organism studied; row order is not kept.

Column: Table_2.XLSX-Tabelle1-Suppl_Table_2_Oligonucleotides_used_in_this_study
Caption: Supplementary Table **2**  Click here for additional data file
Genes (8): APOBEC3D, APOBEC3F, APOBEC3H, APOBEC3G, APOBEC3C, APOBEC3A, APOBEC3B, TBP
